Paper: PMC8329722
Source: Rummagene, which extracts columns of genes from supplementary tables. Genes are given as human symbols even where the study used another organism, and not in the table's order.

Column: fcell-09-712020.nxml--Symbol; fcell-09-712020.nxml--Ensembl_ID
Caption: the prioritizing genes associated with GC. The top 24 susceptible genes are shown in **Table 2**  Predicted susceptible genes by random forestENSG00000004468ENSG00000004799ENSG00000077092ENSG00000005961ENSG00000006016ENSG00000213281ENSG00000006704ENSG00000007402ENSG00000007923ENSG00000008988ENSG00000010310ENSG00000011083
Genes (12): TYROBP TNFRSF17 BEST2 ANLN ALG1 TYMP MATR3 ADAMTS6 CDH1 NCDN KRAS PLAUR

Column: fcell-09-712020.nxml--Symbol_1; fcell-09-712020.nxml--Ensembl_ID_1
Genes (12): NRAS CACNA2D2 RPS20 GIPR RARB DNAJC11 PDK4 CD38 GTF2IRD1 ITGA2B CRLF1 SLC6A7
